Paper: PMC12721125 (part 80 of 164)
Source: Rummagene, which extracts columns of genes from supplementary tables. Genes are given as human symbols even where the study used another organism, and not in the table's order.

Column: peerj-13-20467-s006.xlsx-c5_go_v2023_2_Hs_symbols-Unnamed_231
Genes (737): CEP97, GPR4, KCNJ3, LSM14A, NSG1, IL6, CCN1, BMPR2, TTK, RASSF2, CENPK, TLL1, JAG2, STX1A, ICAM1, TIFA, MAPK8, TSPYL1, PPP1CC, GLRB, CACNA1I, ITPKB, GNAI2, TNNT1, PDPK1, TP53TG5, LAMTOR2, IL18RAP, PLA2G6, PIP5K1A, EPHB2, RRP7A, FLRT3, SREBF1, GLMN, EDN1, MAD2L2, LRP4, CYP2D6, DNAI3, FAM13B, CADPS, CLIC1, HTR3B, ATP5F1A, UNC5B, MTHFR, SLC17A1, PRODH2, DBH, SFPQ, NEK11, ITGB1, ST8SIA2, GPX1, DDRGK1, SLC44A5, EGF, LPL, MAPRE3, GOLGA8K, GBA2, DPF3, FANCD2, CAAP1, FBH1, TDRD5, POP1, CHAMP1, PALS1, PEX7, GALNT16, RASA1, DHX36, WNT3, TIMM9, NR4A3, LILRB3, FBXO31, ITK, SIGLEC1, CBFA2T3, DEFB114, PLK1, PTPRJ, PRRT2, TACR1, OR4N5, KCTD8, PPARD, HEG1, CCNI, CNOT2, IRS2, KRAS, PTPN23, LCP1, PDK3, CHD3, KCMF1, ZGPAT, HOXD13, PTPRK, PKP3, NEIL1, CTSB, ZP3, HOXD3, EPS8L1, IL1B, CLIP1, TMC2, MYH11, SIX2, CGAS, RANBP10, FAM107A, RAB32, PLCE1, NFKBID, TNF, EEF2K, MBTPS1, KCNG4, USP9X, PLRG1, PROX1, DAB1, EP300, TRAF2, TWF2, KIF22, LILRB2, CCDC38, FOXO6, GPER1, CD226, PRKCH, CALCRL, DDX54, RXFP1, PTGER4, USP4, STXBP4, MAN2A1, CLOCK, DHX35, CD36, OGT, POU4F2, HNRNPAB, NFKB2, NSUN5, FGFR1, PRLR, ST6GAL1, TRIM52, DYNC1H1, SKIL, RFPL4B, TNXB, CDH19, OXA1L, TRIM14, CIT, PHB2, STAM, ITGA4, SELL, GP5, SLC47A1, TP53, WIF1, PPARG, EMD, SETMAR, CLASP1, CHRM4, DFFA, SPATA6L, PSMD3, EIF4E2, DHX9, ESRRG, MED6, ZFP36L1, NR1D2, EPC1, CCNA2, H1-0, SGSM2, RSL1D1, CCNQ, CRYBA1, CX3CR1, STRC, DAB2, HECTD4, CLSTN3, DEPP1, LEPROT, SCYGR6, EDN2, RGS7BP, DMRT2, PENK, MDFI, EXOC6, RAB26, LSM11, HOXC13, GPNMB, LTA, GSTO1, NUP98, PTBP2, NDUFB2, ZBTB4, VPS37C, MKNK2, LSM6, GATB, H2AC17, JAK3, SLC19A3, EHMT2, GDF2, SPRTN, FTH1, CACNA1E, GAS6, CRY2, PKD1L3, MICB, CX3CL1, MRPS14, RAB13, H3-3A, KCNG3, UHRF1, NCK1, CHST4, DNAAF4, HSP90AB1, MECP2, FAM53A, IQGAP1, P3H1, NANOS1, POLQ, GPS2, LDB1, LIG3, CCNG1, SGK1, SLC39A14, OR4F21, SENP2, CLDN16, SLF2, DNAJC19, UCP2, LRP5, MSC, GLP1R, PTEN, RACGAP1, ITSN1, HTR3D, FNIP1, NCKAP1L, UVRAG, HLA-DQA1, GP9, CHURC1, PSPC1, SLCO1B1, DCUN1D3, TBXA2R, DMD, CARD8, CCSER2, PDE4B, CHMP4B, NUDT16L1, MAPRE1, STRA8, PTGIS, LGMN, WAS, FBN1, SLC29A3, CUL7, SOS2, CD320, CD86, HADHB, CLTC, CSTF2T, VPS33B, CCL21, MBD4, MMP9, MTOR, CNTLN, LMX1A, S100A8, IL1A, CDC16, IDO2, MAPK7, SLC9C1, GSKIP, GALNT1, STAP1, TBC1D10C, PRMT7, PLPP6, TDRD3, ZMIZ2, IFNA5, PKD2L1, FBLL1, PLA2G5, SNAP29, RRS1, SYMPK, TBXT, SEMA3B, UBQLN2, CD81, EPOP, GJB5, CAT, CDK5R2, HERPUD1, CTSV, NDST4, PARP9, CTNNA1, KLK4, GMPR, EFR3A, GPR179, PGLYRP3, HNRNPU, SCLY, DCP1A, MET, DGKQ, CYFIP1, KCND2, SLC26A7, BTG2, KAT5, UGT1A9, KIF26A, IREB2, DUX4, GRM3, NME5, PTK2B, IFI27, CD9, PDGFRA, MCTP1, TRIM16, TGFB3, CHST2, PIM1, SOX15, MED15, PAM16, ISLR2, NOTCH1, CDK16, EGLN1, GAP43, PGAP3, SMYD5, TDRD9, FCER1G, DCST2, TMEM161B, GCLC, ITGA2, MAPK11, PRKRIP1, MAP9, OR4B1, STAU1, TASOR, SLC25A12, HAMP, CLASP2, MAP1LC3A, FGFR2, COQ5, TLR4, PAK6, NINJ1, INTS3, SPIRE2, JAG1, DHRS12, RB1, GNAI3, MT-ND3, APOC2, DEFA1B, ODAM, RANBP2, PRKX, KCNJ2, IL23A, SERPINB5, LRRK2, LRRC8E, FAM9B, FXR1, RP1, INHA, EIF4EBP1, EML3, GHSR, MBL2, DPP7, FGF21, CCDC88A, SLIT1, GFRA2, EIF4ENIF1, SPN, CYP2W1, RAB10, ITSN2, SPOUT1, PIK3C2G, WNT7B, F7, NCKAP1, VAMP2, LRSAM1, GDI1, SLC1A1, TACR2, WIPI2, PAFAH1B3, CCL4, NPC1, ZW10, DSCAM, FXR2, KMT5B, CLDN4, P2RX3, UNC13A, FLCN, SLC39A7, CLSPN, FKTN, MS4A6E, TMT1A, HRG, GJC2, NOCT, TICAM2, PTPN2, MLYCD, DCBLD1, PLEC, ETAA1, TFRC, FFAR4, CSF1R, MEOX2, RPA2, CEACAM7, TANC2, SMAD7, KCNJ8, GSX1, IL3RA, QSOX1, EXD2, LORICRIN, HSPA1A, EBF4, MAP2K5, EXOSC6, CRISPLD2, TBPL1, CHPT1, COXFA4L3, KIF27, PPP3CA, UPP1, PIK3IP1, TRIM65, EFNA5, CLECL1, WNT4, SSH1, RSPO2, CPNE7, PLOD1, CLTA, DNM1L, TBX5, DSG2, GPC4, DOK4, ENG, ITGAV, REV3L, EMILIN1, B4GALT4, MT-ATP6, LIMK1, HCFC2, RNF40, DEFB107A, CDK5, TMEM53, SEC23A, DIXDC1, NTRK1, HMGB1, VAV1, HCN1, ISG15, GNA13, SMARCD1, SLCO1A2, CDKN2B, DYRK1A, HMGA1, PAK2, LRRC4C, IFNA2, RAB4B, RPS21, TXN, HELB, KLRC3, TBC1D24, OPRL1, MAPK1, SLC7A5, ERCC2, HYAL1, RPH3A, PYDC5, FBXO9, GIPC1, PCDHGB6, OR2Z1, SKI, DROSHA, RNF157, KY, DISC1, LACRT, FMR1, PPP1R3G, ERCC6L2, RASA2, RBM4, CRTAM, NUDT7, DCANP1, UQCC2, FBXO45, SCAMP5, HLX, CRH, MICALL2, CD4, TOB1, METTL14, IL4, ELOVL1, GCH1, GRIK5, TMEM64, EFHD2, HSPA8, MCHR1, PPP3CB, RUNX3, CCR7, NGF, PRDX2, RSPO3, CDK8, TMEM175, RBMS1, ZMYND8, PLEK2, ITFG2, CEP135, PPIE, SLC35D3, MRPL32, WNT1, RNASEK, HLA-F, CTTN, EPHB6, PRKAR2A, TBX18, MAD1L1, SPTSSA, RPS3, FSTL4, PRELID1, NEUROG3, TGFBR1, NUPR1, BMP6, SMARCC1, HLA-B, NTN1, PRICKLE1, OSBPL6, EPHA7, MAP1LC3B, VCAN, LGALS9, SLC6A9, TSLP, CXCR5, ID2, INPP5F, GCSAML, KLRC2, DYNC2I1, SLC1A4, SYT17, KCNH8, SPAST, PUM2, WNT7A, SPAG11A, TIAM2, CS, XCL2, CCNA1, CRB2, TRIM55, SNCA, CD80, HOXA3, NOTCH2, FASLG, FGF1, CD3E, CENPI, FGA, FAAP20, GPR21, MAP2, CERS2, MZB1, FGF2, RPS6KA3, TNNC2, KCNN3, RPL23, TEAD2, MAPK3, PRKAA2, KIF21B, IRX3, DNAH3, CHRND, PTPRH, PLCH1, GFRAL, PRKD1, MAPK14, CENPS, CTRL, H4C8, MNS1, FSTL1, CHEK2, UTRN, PDIA5, DOC2A, RAB21, HMGCL, SLC5A9, RFPL1, RARA, CCT8L2, MUC20, OR1S1, STK11, RFPL3, SQSTM1, GABBR1, CD44, MDH1B, PTGS2, NLRP6, DIP2B, EBP, GABARAP, EPHA3, CLEC4G, SEC24C, SHISA3, SERPINA10, ERCC1, LAMP2, TRMT61B, S1PR1, CXCL16, PRCP, NUTF2, CTNNB1, CRK, RASGRP1, CASD1, TOP2B, ECSCR, MED24, IKBKE, DVL1, PAFAH1B1, SLC23A3, RELA, MMP3, GHRH, SLC9A6, NRP1

Column: peerj-13-20467-s006.xlsx-c5_go_v2023_2_Hs_symbols-Unnamed_232
Genes (734): CLTC, UBASH3B, MAPK3, MAP2K1, TRIB3, DNAJB6, PPARGC1A, PLIN3, MAPT, PSAT1, CD81, KLK5, OR2A4, INHBA, LAMP3, ECD, DEFA3, PSME1, PDGFRB, LGALS9B, IL4R, SP3, NAMPT, PYM1, EPHA4, RANBP3, PDGFA, RAD21, EFTUD2, SELP, CADPS2, CACNA1F, SPATC1L, EFR3B, NPAT, WNT7B, SIRT6, TAS2R16, FOSL2, TEAD1, GFRA4, SLC7A1, RAB23, GPR4, DNAAF1, MYH13, VCP, OR4C11, DIAPH2, KCNG4, SPTSSB, KALRN, MRPL33, CEP152, TSPYL2, MTR, DPEP1, SPAG11B, GGT5, GSTP1, GRIN1, RSPO3, CBL, SLC2A4, SMAD9, UPP2, TREM2, CALR, LRAT, MEIOC, EIF4G1, CHMP4C, PDGFB, RAB29, CIITA, NYNRIN, NET1, PDIA6, PPT1, DISC1, MGP, DSP, PLEKHN1, FBXW11, MTA1, PAFAH1B1, SEPHS1, LIG4, CDH17, CDKN2C, PANK2, OAS2, NCKAP1L, CFAP20, MDFIC, HMGCR, SLC25A27, GRIA1, CHST5, CCND1, KCNJ3, LPAR3, EXOG, UHRF2, YTHDF1, SEC24D, SLC9A8, EGFR, MLKL, URI1, B4GALT5, MAPK8IP1, MESP1, EDN2, DHRS13, CCDC88A, CADM1, DDT, CD244, DUOXA1, TGFBR2, ST8SIA3, PRKCI, HDAC1, RASGRP3, MAPK8IP2, RNF41, CCNA2, CSAD, XRCC2, EXOC6B, FLT1, RSL24D1, CDC20, SFR1, DFFB, S100A9, ZNF236, SIN3A, RPL26, CNOT3, PHYH, TCEA1, TICAM1, RP1L1, RTP1, RPS23, CXCL8, PTPN20, XKR4, ESX1, ZFYVE26, TMEM38A, TBC1D12, H4C9, ID3, FXYD6, PKD1, EEF2K, SLC47A2, RPTOR, RASGRP1, SMAD1, OSBPL7, SNRPB, ISG15, STAM2, GMPR2, DPP10, WNT5A, CD83, HPN, RAB13, GALNT2, RASIP1, FCF1, TLL2, GRM4, CDK5RAP1, OR4P4, PKD2, ZBTB45, FGFR3, REST, IQGAP3, STX4, DDX55, CRHBP, ERCC6, NR2F2, NFKBIZ, DDOST, CCL5, EPHA8, TIRAP, IL33, EGF, EEA1, PLPP7, NOTCH2NLA, L1CAM, IFNA21, ELANE, HMGCLL1, LYAR, GALNT17, MAD2L1, CDC34, TBC1D20, TARDBP, SEH1L, RBMS2, GPC1, PIM2, SMARCC2, IL6ST, SART1, DKK1, LMAN1, IL1A, RASA3, ENPP3, VAV3, FGF23, GSC, MAD1L1, NOD1, FXR2, GDI2, COQ6, KCNN4, GHRL, DTL, DYNLT2B, CRKL, MED7, SPHK1, JAK1, NWD1, GFI1, H2AC18, FGF10, TMEM64, MRPS23, RC3H1, DYRK1B, PRKCQ, GDNF, PRKCD, ERC1, PTPRJ, EFNA1, ATP5F1B, MYL12B, PTEN, CGNL1, FAM53B, CLIP1, SP1, TRAF2, CHMP1A, IFNA6, OXTR, IDE, LTN1, LAPTM5, PSEN1, SEMA3C, CLIC2, MIF, CEMIP, GPX1, FAAP24, HLA-DQA2, C15orf62, SKOR1, CCR5, PTPMT1, FGFR2, PLSCR1, PRKACA, IL4, KLRC4, FCGR2B, DDI1, NLRC3, CLSTN1, CTNNA2, PTBP3, VCAM1, HAO1, RAB38, CBS, PSME4, ONECUT1, GABARAPL1, MT-ATP8, HOXD3, MST1, GPC5, NDUFB3, PRPF19, FAM107A, PTPN11, ENSA, HPCA, TGFBR1, CHD1, PPIH, CDH2, IL36R, CXCL10, DEPTOR, WNT8A, PALM, CD44, ERMN, DEFB107B, SIX3, SCARB1, FBXO7, CYP39A1, CLMN, CREB3L1, FBXW8, VAMP7, RAC1, DNAH5, IGL, SLC6A1, NPNT, DNAJA1, DNPH1, NR5A1, ITCH, GNPTAB, FAT4, FBXO4, METTL16, H3-3B, LAMA2, FGB, CDK9, RPH3AL, FGFR4, GNAI3, SNCB, NCK2, PPP1CA, MITD1, TBCCD1, CCK, METTL21C, PDK4, PPARG, MPP7, RNASEL, TNFRSF1B, PTPN22, RRS1, CXADR, HRAS, LILRB4, CD19, SS18L1, EHBP1, CSTF3, CNTRL, SPTBN1, STAT5B, LRRC4C, SOX8, POP4, MED16, IL4I1, TBX1, RAB34, FOXP1, RAB2B, EMILIN2, ERRFI1, EPO, GNAI2, TGFB1I1, LYN, PLEKHA1, GPM6A, IFNA2, SCIN, ITPKA, TACR2, GJC3, LRP4, CYFIP2, DCP1B, APOC3, FAM9C, RXFP2, SGSM3, FAM20C, TGFBR3, HAND2, SLC25A13, P2RX4, RGS9, S100A8, NUCKS1, NOC2L, MMAA, CNGA1, LITAF, MDH2, ITSN2, CLIP2, CRYAA, CLU, RB1, RFPL4A, ITGB2, CCNT1, CSK, PFDN1, SGK2, ULK1, HOXD4, PRKAB1, MAN2A2, OR3A1, NCSTN, EDN1, MS4A7, EGLN3, HAMP, GJB6, KIF23, RAB9A, TSPO, TCAP, DSCAML1, PGF, CCT2, EDN3, NTRK2, RSRC1, SLC27A1, GOLGA8M, HTRA2, PARK7, VPS45, MDK, CLRN1, KMT5C, TNNI1, INSR, MEN1, TBX2, HOXA4, PRKAR2B, THBS2, TGFB2, TRIM72, HELLS, FMN2, PLCH2, EPS8L2, GC, LRRK2, SERPINE2, CPNE8, SLCO1B1, SLC17A2, CSNK2A2, CDC25A, NFAT5, ELOVL2, TACSTD2, HLA-C, PCDHGB7, RAP1GAP, ERCC2, PRG2, GMCL2, TSPAN32, OXA1L, GIGYF2, SSH2, GTF2IRD1, STK3, CPAP, ITGA2, SLC22A1, CCL22, HTR3C, TRIOBP, LMO4, SHISA6, PDHA1, MAPK14, TP73, GLDN, PIK3C3, LIME1, DYNC2I2, GPLD1, TRIM58, RPAP1, CX3CL1, NCK1, DPRX, MAP1LC3B, LAMTOR3, MBD2, TRADD, CCNK, SUCNR1, CUL4A, PGLYRP4, BMP8A, GARS1, TOP3A, GATA1, CHST3, VEGFA, DHX36, ISCU, TDRKH, CYP2E1, NPTX1, MAPRE2, EPB41L5, NID1, CX3CR1, HNRNPC, CSF2, HSPA5, CDK5R1, EML4, SLIT2, LGI2, IL1B, IKBKB, PELI1, TRPV4, UQCC3, PROM1, PXN, MMP2, DAB2IP, GPSM3, KATNB1, EZH2, HMG20A, EID1, SLCO1B3, OR4F29, HEXA, SREBF1, SNAI2, DYNC1H1, FAM20A, USP9X, ZC3H12A, GP9, HCN2, PRNP, GLI2, CERS1, PAK3, DDB1, NSG2, DOK5, CSF1, CMA1, LHFPL4, SUN1, DEFB118, PTK2, SLC25A1, MAEL, GRB2, CHRM5, CENPN, CYGB, CHRNE, BZW1, GHRH, WNT10B, TSR1, CD40, RFWD3, CLASP2, SLC1A5, MMP8, SLC9B2, RAB27A, CRYZL2P-SEC16B, DLD, TMEM88, TAF1, SLX1A, JAK2, KLRC3, KCTD10, CCL24, CD40LG, KCNJ4, RPL5, HES1, OR1S2, GATC, STK39, CLEC3B, STAU2, CACNA1S, RNF6, PKD2L2, HNRNPA1, OIP5, PLA2G6, NEK6, DIAPH1, FBXW7, DAB2, FGF18, MBTPS2, CDK5, EIF4EBP1, EXOSC7, TDRD6, CD2AP, TMCO1, ITGA4, CCNI2, CAV1, FLCN, PTGS2, RFPL2, WNT1, ID2, NCBP1, GABBR2, HSPA1A, PLAG1, ITGA2B, KCNE1, DCBLD2, FOXC2, LSM14A, GDF15, PRKCA, SMG1, PRDX4, SREBF2, RAP2B, PRKG1, PRKAR1A, OPRK1, TIFA, MORC1, MED25, KIF22, PGAP4, PPP1R1B, PIP5KL1, FXR1, UBE2C, ISL1, TMEM98, NHERF4, KDM1A, KIF3A, ITGA6, UGT2A3, IST1, CENPX, CTSA, HGF, ZNF451, DICER1, MAPK1, SLC9C2, PLOD2, WNT3A, JHY, CLEC4M, KCNQ1, PARD3, MSTN, ITGA9, RANBP9, ZNF592, PLCG1, SPRY2, PLK3, BMS1, CARD9, EIF4EBP2, LDB3, IGHMBP2, DGKZ, SERPINA5, TSC1, VAV1, CHD4, HTR3E, ZNF212, CD74, NDUFAB1, JUN, TNNT2, GOLGA2, SCP2, ITSN1, KCNIP1, UIMC1, SNAPIN, CLPB, KCNH1, SMARCD2, MCU, SLC9A7, SLC67A1, SCYGR7, KL, PIK3CG, H1-1, RBP4, MAPK15, TACR3, DOC2B, CTSH, LRCH1, VPS37D, MCTP2

Column: peerj-13-20467-s006.xlsx-c5_go_v2023_2_Hs_symbols-Unnamed_233
Genes (730): F2, EXOC7, CTC1, LARP1, STAG1, POP5, JAK3, CLU, MYO1A, EGFR, RSPO4, P2RX1, EIF4G2, CACNA2D1, CHMP5, PLCG2, DPEP2, C19orf12, GALNT3, OR2A1, SLITRK1, ESAM, VMA21, FLT3, KLRC4-KLRK1, TNF, CACNA1G, MRPL34, PSEN2, UCHL5, NCK1, H2AC19, JMJD8, DCP2, KLRC4, LIPA, RHOA, MAEA, FOXF2, CDH20, SOX9, UMOD, ITGB1, EDN1, PROX1, MARVELD3, IFNA4, INHBB, SKOR2, SLC25A10, PGC, ID3, GRIA1, CEP55, STAT3, RAB35, KCNIP2, GDI1, CFAP206, CEP295, KALRN, CXCR4, GFRA3, DLC1, NQO1, EIF4EBP2, LIMA1, TDRD7, LAMTOR4, SIAH1, CLIC4, FBXO45, TMEM278, TGFBR2, DTX3L, GOLGA8N, RASA4, GMPS, RAN, FANCA, GTF2IRD1, SMARCD1, SLMAP, LTBP4, PLPPR1, DDX20, S100A10, DCC, HAP1, GABRA1, GALNT18, DYNC1LI1, SERP1, SUN2, MAJIN, DTNBP1, SDS, PTGDS, VTN, CCT4, VDAC1, MARCO, HSPA1B, IRAK1, LTF, ZPR1, NINJ1, DIXDC1, KPNA1, PRKCZ, CNBP, SH3BGRL2, NOTCH2NLB, FCGR1A, POLDIP2, SASH3, SPSB4, OR4F3, CLSTN2, PLEKHO1, FGF4, KCNJ5, CCNT2, PCDHGC3, SLC27A5, MACROH2A1, OLFM3, RBM10, PARP6, PKD2L1, TSR2, PTPN1, ULK2, TIFAB, GDNF, TWSG1, RPS6KB1, NPM2, RFPL3, CSNK2B, PPARGC1B, PSMG2, KCNH1, PPIL1, PDGFB, SP7, CTSZ, IFT122, KHDC1, DHX37, PENK, PARK7, SNCA, SMURF1, LHFPL4, NCK2, CENPK, CCNB1, ST8SIA4, PFDN2, CRTC1, BNIP1, CHD7, SNF8, GFRAL, DR1, TENM1, CLDN1, DUOXA2, SPI1, USP47, SLX1B, CCL23, PDGFD, LSR, SPEF1, CD276, ETS1, PRIMPOL, TACR3, PCBP1, CAV2, PGP, SLC22A2, DICER1, TCF7L2, KLK7, FGFR4, FSD1, ERCC2, ITGB3, NCKAP1L, GPATCH3, GCH1, PRKCE, NDRG3, MMP9, GLI3, TUFM, ERBB2, SQLE, EEF2K, RAC2, CYLD, MTRR, NLRC4, CD33, ITGA3, STRAP, DKKL1, CDK5RAP2, KDM1B, CHMP1B, GJB7, RPS24, GPC6, PTPRK, CXCL13, IFIH1, CHRNG, CSF3R, CCL7, TNNI3, WNT5A, TMEM38B, CSF1R, CENPO, RSRP1, MAPKAP1, RHNO1, COQ7, HCN3, HNF4A, CIRBP, RTP2, SLC2A1, PRR5L, MED1, APOD, PMAIP1, PAX2, CDKL5, MSX1, EDNRA, ELF1, DDX3X, SKAP1, CHD1L, PI3, PIM3, GGT6, CSF1, DSP, CPNE9, SOCS1, PLOD3, EPS8L3, FAM111A, FEZ1, CCNJ, TBX20, MAPRE1, ERO1A, GIP, MYH14, DIP2A, DLEC1, OPRD1, CNTROB, B4GALT6, FDXACB1, DHRS7B, EIF2AK3, LRP1, RAB31, HNRNPD, KLF10, TIAM1, MPST, DHRS2, RFPL4AL1, RB1, FANCI, CNEP1R1, MAOB, HIC1, SLC1A6, LRTM1, PKIA, TBC1D13, LYN, DNAH6, ATP5F1D, GJD2, MACF1, PLA2G10, S100A12, UPRT, HBEGF, CX3CR1, MDK, SERPINF1, MAP1LC3B2, TBC1D23, CSGALNACT1, DOK7, DAXX, LIN7A, VAMP8, PSME2, IER3, SRF, ENKD1, FAM162A, PRKN, IL5RA, KCNB1, PLCB1, EMP2, RNF10, CARTPT, TCF12, RANBP3L, PDPK1, EHMT1, METTL1, UGT2B10, CD83, DDR2, VEGFA, ENPP7, CD47, RING1, LRRTM2, VPS39, GIT1, NFS1, MINPP1, PRKAB2, CSNK2A2, CLIP3, SH2B1, ITGB1BP1, GRIN2A, KCNJ10, GNL3, SVIL, NOG, HOXD4, MOK, SLCO1B3, GRHL2, KDR, IKZF4, TP53, DST, CD46, GBA1, STXBP3, XPO1, KCNQ1, S1PR1, GCLC, PAK1, TOP3B, TRIM6, RC3H1, NRP1, PTPRS, TKFC, IMPA1, EPHA7, RAB9B, METTL18, ESR1, NID2, CCKAR, STXBP4, FCGR3A, NOD2, GNPTG, EHD1, ERFE, RPS7, USP44, PRDX6, MSN, CEP162, RAB3A, OR4C12, ZNF580, PIK3CA, RBCK1, EFNA5, NR4A1, FBN1, WNT10B, SLC25A5, SERPINA5, PIK3CG, FOXJ1, RC3H2, PFKFB1, GREM1, TIA1, BZW2, OR3A2, PTPN21, NTRK1, EPHB1, RPSA, FGFBP3, RNF43, PRKACB, HNMT, MAN2B1, MAP2K2, WNT8B, LSM14A, RGCC, ELOVL1, LAMA5, FYN, PPFIBP1, IL6, GPR119, MAD2L1, NEUROG1, FAM47E, SLC9A8, CFL2, MARCHF2, DPP6, MED30, EXOSC8, CBLC, CYP3A4, HOXA5, NDUFB4, FTHL17, IKBKG, RTF1, LARGE1, ZNF703, STEAP2, NKX3-1, HYOU1, VPS54, SNRPD1, PUF60, CD84, CXCL10, ENY2, DNMT3A, PTPN13, SCYGR8, TNFSF13, GRIA2, RAB27B, CSK, MCU, ZBTB46, UIMC1, TICAM1, REN, UQCR10, CYP26B1, SLC7A2, MDC1, TMEM208, SLC6A1, NDFIP1, KCTD13, HTR3D, HLA-DMB, TMEM147, SMARCD3, CNMD, JMJD4, MLPH, CTSB, SEC13, ERGIC2, CDC25B, RPS27L, NCF4, MAPK9, CAMK1, MYC, GNB3, DDI2, SAXO1, MCUB, SSH3, IL38, LMOD1, PKDREJ, CLEC5A, PRKAR1B, HELQ, IGFBP7, XKR5, PPP1R15A, HERC2, EDN2, HNRNPA2B1, TACR1, GTF3C5, RAB29, MARK4, RAC1, SIX4, SLC6A11, DDX1, MOV10L1, GEN1, TTBK1, FGF2, DPT, DNTTIP1, CRYAB, MYO18A, HASPIN, HRG, CD81, MED8, FBXW7, IFNA7, FMO1, VTI1A, DRD1, E2F1, CDKL1, TNC, H1-10, DEFB124, VCL, NFATC1, OR4Q2, PDHA2, CD70, EIF4EBP3, SCT, PAM16, PWP1, SEMA3D, STAT6, USP17L2, CXADR, SMAD3, JAK2, CTNNA3, ITGAM, CIDEB, GLOD4, GHRL, ZNF385A, PRKCD, PAK6, FZD3, WDR77, KCNH2, CHAC1, BMX, MMAB, CXCR1, NALCN, MET, GPD1, DESI1, CLSPN, OGT, WT1, DNAAF2, NUMB, LITAFD, HDAC10, CDC14A, HEXB, ME1, ZNF296, GRB7, CCND2, NF2, DOK6, ZKSCAN3, OSGEP, VEGFC, SREBF2, GPX1, PLA2G7, FGFR3, PRKRIP1, HAO2, TICAM2, SLC17A3, EGFL6, MAPRE3, CHST6, CDC23, HPN, USP10, PPM1B, PNLDC1, SLIT3, OPRM1, GTF2H1, P2RX6, CLN5, SEC31A, TRAF3IP2, PTPN22, OSBPL9, CSNK1A1, RBMS3, FBXW4, CHMP4C, RASIP1, IL7, MBD3, DDX56, FOXP2, PRG3, CCNY, PARD6A, KIF24, TNNT3, XDH, MED17, TRIM13, DEFA4, MOG, CHST4, SMAP1, RAP2A, SYBU, SPINK5, SNCG, GNAO1, TBX1, CALHM2, SLFN11, PIRT, CCR7, ITGAV, KIF3B, PTCH1, HES5, CHRNA1, LSM14B, PDE4D, SHLD1, INPP5D, CDK5R1, STK4, SCN5A, RAB7B, KCNA1, CDKN2D, HLA-DQB1, PSPH, ONECUT2, SSTR5, ELOVL3, UVRAG, CCL3, STK25, LGALS9C, THBS1, KIF23, DZIP1, CNOT7, GRM5, FBXW8, DAB2IP, CNGA2, GPHRA, FGF10, MARK2, CYP2F1, ORC1, FBXO5, PYCARD, CDC6, EEF1E1, SCRIB, SLCO1C1, DYNC2LI1, THRAP3, CEACAM1, TRMT61B, KAT2A, CLTCL1, GPCPD1, PLN, MTA1, TFCP2L1, ITGA1, EID2, CLEC6A, HOXD8, NFE2L2, LNPK, TBX18, IL2, TEAD2, KHK, MEAF6, S100A9, TSG101, HMGB1, PGK1, SNAP23, SHANK1, TSPYL4, CALCRL, FAM53C, SERPINC1, SH3BP1, IL34, CCDC88B, RAP2C, LOC100533997, TRIM40, TRAF1, SLC30A2, FOXL1, HTR4, GHSR, RPGRIP1

Column: peerj-13-20467-s006.xlsx-c5_go_v2023_2_Hs_symbols-Unnamed_234
Genes (722): MPO, CDKL2, PPARG, GH1, KPNA2, MED12, TCF15, ELOVL4, MAPKAPK5, NUDT16, PUS1, EFNA1, DYRK2, CDC25A, LAMC1, PRKD1, FANCL, LLGL1, CSNK1A1, PTPN22, SRD5A2, MICU1, LAMB2, EID2B, CHMP5, TRIM46, ERICH3, PDGFRA, KCNJ8, PLEK, USP17L24, DET1, GNAQ, PSEN1, CYCS, IFNA8, EPHA8, CENPP, GRM6, DHRS3, CDC14B, ERI1, FCRL3, STEEP1, NODAL, CHRNA10, RBM24, LILRB1, CD86, RASA4B, KAT2B, PINK1, MAVS, DPYSL3, TBC1D14, CDC25C, MTDH, PRKG2, PLA2G1B, MAP3K13, EXOC8, EIF4EBP3, PRKAA1, DRD2, FTL, FGF8, CNOT6, EFNA5, CCNG1, TRIM25, FAM168A, CMA1, CXCR2, SYCE1, IGF1, PIK3CB, LMOD2, GRIA3, PTCD2, SAXO2, ME2, PPIL2, KLRC4-KLRK1, RB1, PRKD2, TP63, FBLN1, GHSR, CXADR, DPEP1, CYP3A43, CCNJL, NAPSA, KEL, CDKL5, FBXO6, FANCC, EHD2, SMARCD2, ERBB3, PSME3, SLC6A14, GPER1, TPM1, ZBTB49, ITGA1, NRG1, PRG3, TMEM65, FBXW11, HSF4, PKD2L2, MACROH2A1, RAB28, PDHB, GJA5, CXCL17, PPP6C, CGNL1, E2F2, OXTR, DSPP, PRG4, MAD2L2, NFATC2, RPS25, PARL, MED18, MIMS2, HTRA2, IGF1R, SHLD2, UNC13A, PLAUR, ZER1, S100A13, ORC2, TSR3, TMF1, HCN4, MAN1A1, LAMTOR5, CEP43, TCF7L2, SMAD5, CD4, CLN8, PTS, MERTK, PRKG1, HAT1, PTPN2, DUSP10, SRP14, SEMA4A, GCLM, GALNT4, OTULIN, DIP2A, DYNLL1, ST8SIA5, ZNF365, CD36, SEC31B, STAG2, HEXD, GALNT2, PABPN1, VPS4A, GJD3, CD84, EXOSC9, NUDT1, OPA3, ELOVL2, NPHS1, TERT, RTP3, LRRTM3, IMPA2, EGLN2, MACROH2A2, NOTCH2NLC, PDIA2, CD80, DDX3X, KCNQ2, CDK5RAP3, IREB2, USP6NL, RSAD2, PALM, PTEN, RANBP6, CD47, TMEM9, HNRNPU, MAP1LC3C, CACNA1H, GSK3A, IGHMBP2, RHOXF1, GOLGA7, EXOC2, KIR2DL4, TREM2, CYRIB, PHB2, TEK, STK24, RPS6, RC3H2, WNT9A, PYCR1, SNRPD2, DEFA1, RAC2, MSH2, SRC, CCL1, IGFBPL1, EFCAB7, CHMP2A, TRDN, FZD9, MEF2C, CD8A, CCNY, CCL8, CFAP126, HOXD8, HLA-DQB2, PTN, CPLANE2, SNX14, HTR3E, RBX1, USP15, HTR5A, KCTD17, ITM2C, PPID, WAC, NOTCH1, M1AP, FCN1, CLN3, EIF4ENIF1, SIAH2, IL7R, CALR, IL21, CDH22, STIL, PAN2, SLC17A4, NFU1, EPHB2, SSNA1, TLR4, WNT3A, TNNI3K, PAX6, H1-2, GRHL1, SHISA5, PREX1, HCRTR1, DTX4, RAC3, SDCBP, MRPL35, LY86, CST3, CLEC6A, XDH, LIM2, RUVBL1, MMUT, CHMP6, HERC4, KIFAP3, CERT1, BRAF, S1PR2, METTL3, MTLN, CLEC7A, SLC29A1, TDRKH, MCC, EGR3, XKR6, APOE, NME8, C1GALT1, PUM1, MAPT, RELN, POFUT3, DAG1, LRG1, IRF1, JADE1, DDX21, NOP53, HELZ, EIF4G3, KIF25, SLC2A3, LRP10, RLIM, HSP90AB1, CIDEC, ESCO2, EPHA5, NOL3, SHANK3, CLDN19, UPF1, JAK3, DYRK3, SPATA2, ETS2, GJC1, CHST7, HLA-DRA, RAB38, CTLA4, RFPL4A, KPTN, PLAAT1, DHX34, OSBPL8, RC3H1, HSPA1A, LRTM2, RHOA, GPLD1, LOX, GABRA2, HOXD9, DTNBP1, FEZ2, GLI2, CITED1, OR4C13, COQ8B, PLA1A, SLCO2B1, SMURF2, WDR62, CLVS1, GAS2, KDM3A, KCNIP3, RAB8A, SOCS2, TNFRSF1B, CTSC, PRKDC, SEMG1, CNOT8, HDAC11, EHMT2, CNOT4, VEGFA, TXNIP, ITGA4, KCNK4, REST, DHX38, ERCC3, HIF1A, RNASEK, SF1, SPNS2, PANK2, MED4, TGFBR3, TGFB2, HPGD, KHDC3L, TRPA1, DEFB108B, GRN, SMARCE1, EPHA3, PLPPR2, MAPRE2, IER3, NMI, CSF1R, BNIP3, TRAF2, EGFL7, SLC2A10, SNTA1, CXCL13, TRIM62, ENPP3, CXCL10, TESK1, TSPYL5, TMEM98, GDPD5, PKD2, TYROBP, CACNA2D2, INPP5K, FZD4, PFDN4, CYP2J2, FOXO4, GNL3L, FGF1, NPRL2, IFT140, NUCLEOLIN, HOMER1, LYST, CYRIA, KDF1, SAP18, GEN1, DDX59, GNAI3, CRX, VDAC2, RAP2B, MANBA, SERPIND1, SLITRK5, SCYL2, LIMCH1, KL, SQSTM1, PFN1, MOGS, CAMK2G, DHX33, CNGA3, MYH15, PCDHGC4, IGLL1, SLF1, TLR1, NUMBL, NF1, HNRNPF, CENPL, PRKAG1, STXBP5, VAV1, PNPT1, MAP1B, VTI1B, ATP6V1A, CHD8, TBX2, RAI14, NAGS, METTL14, STAT6, EVX1, GRHL3, OTX2, TOMM20, SLC39A1, SASH1, ZBTB46, MAJIN, SERPINB10, GTPBP4, SLC25A11, KCNJ6, CD300LF, ITGB2, SESN2, MMS19, PPP1R10, MYO1B, NCOA7, PASK, PLXND1, EPHA4, FIP1L1, MAS1, NLRP7, RELA, GPD1L, CDC14A, DRGX, MED9, GRIN2B, STXBP4, PML, HRH3, IL4, PAK2, SLC9A9, DIS3, FOXN1, POP7, KBTBD8, SLITRK2, STX4, NCKAP1L, GKN1, FGFR4, MDFI, KANK1, SLC30A3, CLTC, UBA52, SNCB, TIFAB, IL6R, RPH3A, GPHRB, PLRG1, CHODL, GZF1, ST3GAL1, KLRD1, SLC22A24, FLT4, TNFSF4, ESRRB, NDP, SIRT2, PLAAT4, CTDSPL2, UQCR11, OPN4, GRID2, CYFIP1, OR4Q3, NR2F2, YTHDF1, DBNDD1, SACK1D, CCL5, MDM2, CSPG4, SNAP25, LEP, DSG1, C1QBP, EMX2, KCNH3, MACF1, DEPDC5, FMO3, DLEC1, MSN, NTN4, RPGRIP1L, CD19, FBP1, MAIP1, DPEP3, PRRT2, FBXO5, LDLR, TLR2, DLD, VPS13A, PCBP2, EFHC2, CCS, MYO15A, GFAP, PRKAR2B, CLSTN3, FGF19, OR2A12, P2RY1, MT3, FGF20, PYCARD, DCPS, MSX2, PHB1, MED1, SYK, CSRP3, GCNT4, HOXA7, TIAL1, CYLC1, SLC7A3, SDSL, MOS, CTNNB1, TEPSIN, PSAP, PTPN6, GGT7, PTK2B, TREX1, PPL, TIRAP, SPEF2, VEGFB, TCIRG1, PABPC1, CPS1, EFR3A, DRD1, RIF1, KCNH2, PGS1, RABGEF1, PGAM1, KCNB1, KIAA1586, RACK1, FBXW5, CEP164, PTPRM, PRNP, ITGB1BP1, SLX4, SEMA3E, PTAFR, EPHA1, SH3BP4, RGCC, RBSN, MAPRE1, KIAA1755, IFNA5, TBXA2R, CLIP4, UGT2B11, CDH1, CCAR1, ITGB6, RTN4, NLRC5, SDC1, VCP, CHD2, CCL24, RNF44, FZD1, SLC4A1, PMM1, CCDC88C, ZYX, GOLGA2, KIT, TBX3, USP47, FGFR2, DDR1, LIN7B, TRAF5, MIA3, KIF24, CLCA1, GLMN, PTPRN, DPP4, DNAJB6, EPPK1, BAAT, SLC6A12, CTH, GCHFR, SLC1A7, GPR27, PTGFRN, UQCC3, IL1B, CNKSR3, CFAP45, H2AC20, HOGA1, GPATCH3, PARK7, CDKN3, NALF1, FUT1, OR3A3, NDUFB5, YBX3, KCNA2, PDSS1, DLG5, HESX1, KHDC1L, FGR, SYT1, ISL1, VTI1A, FOXP3, CCNB2, SOCS5, CAV3, XIAP, LGI1, MAD2L1BP, NDUFA13, NTRK2, TBX18, CELF4, IL1R1, TAOK1, FCGR2B, DZIP1L, CHST5, DNAH7, GOLGA8O, PKIB, STRADA, TNF, DDX25, DDR2, LSM2, STX2

Column: peerj-13-20467-s006.xlsx-c5_go_v2023_2_Hs_symbols-Unnamed_235
Genes (721): SPTBN4, CCN3, SNAP29, COQ9, RMI1, GAS2L1, PTPRN2, CDH23, HAS2, PENK, USP44, UBD, NAGPA, MUSK, PNISR, OLFM4, GPHN, FBXO7, EGR1, PTPRC, RNF5, DDX1, DEFB110, CD14, TBC1D15, KLC3, RAB39A, MC3R, CHRD, MORC3, PYCR1, MYO5B, DNAH8, FANCD2, NOX4, DDX4, NUDT21, ESPN, GFI1, PIK3CD, CYP2R1, TFAP2B, APOF, CD200, PSME3IP1, FGG, KCNA3, TRIM71, TLE1, CASP1, SMAD7, GRPEL1, CCDC91, E2F1, FOXO3, WNT1, DSG1, SLC7A5, CENPT, RETN, ERBB4, CHRNA2, SLC9B1, KCNJ8, CLIP3, FGFRL1, STAG3, HSPA1A, HOXD9, ORC3, CNOT6L, LY96, MYH2, LIMD2, PALS1, IL7, RPS27, MAGEF1, RNF20, GRIA4, CHCHD10, MACROH2A2, ISG20, SOCS1, CHMP7, MME, HVCN1, SNU13, PLN, CBFA2T3, SYBU, ZC3H12A, GJC1, GOLGA7B, GRIA1, CCL25, KCNQ3, RSPH1, SEMA3F, CYGB, CTNNBIP1, HPD, SPO11, LIN7C, SLC25A12, IFT172, PRKAG2, EHD3, CYTH1, MARCKS, TIGAR, PICK1, PKMYT1, ITGB3, MCC, PUS7, HSPA1B, IFNB1, DSCC1, SDC4, ITGB2, LIG3, NAIP, NF1, SLC39A3, DNAAF1, NOD2, CXCR2, ST8SIA6, MAN1A2, SEMG2, PPM1F, CRYAA, NDUFS3, KIF26A, RMND5A, TNFRSF21, DZIP1, FCGR2B, PFDN5, SIGMAR1, GH2, HCRT, OR4C15, DEPTOR, HDAC2, METTL16, ERBB2, CLEC7A, MID2, TBCD, KCNJ9, DEFA1B, PSEN1, CALY, PARK7, PCBP1, USP16, DROSHA, NOX1, IL6, INS, CISH, NUPR1, NSDHL, DYNLL2, MAP2K6, CD84, PCLO, PCK2, CD27, ERCC8, KANK1, SH3RF1, FIZ1, FOXO1, GNAS, RFPL4AL1, CTNNB1, ETV1, STX10, GGTLC1, GPS1, SERPINB12, KIT, TOX2, FBXO32, PPIL3, KHK, EZR, TLR10, DHRS4, PTCH1, RPS6KB1, TSPYL6, EGLN1, SLCO1C1, DPY30, RTP4, ORMDL1, SLCO3A1, HLA-DRB1, WNT5A, TGFBI, TRIM68, JMJD1C, PKDREJ, FBXW7, TMPRSS12, EFNA3, ILDR2, CYLC2, TGFBR3L, SFRP1, RAB11B, EQTN, FKBP6, DIP2B, HDAC8, WFS1, FRG1, KLF1, RCC2, SCN8A, MAD1L1, GRIN2A, RARA, OR4F5, SNAP91, PTPN23, HLA-DRA, CSNK1A1L, PLA2G1B, RHOH, SBDS, ETS1, OGG1, ITGB8, RABL3, DDX3X, IL6ST, SNW1, GFRA1, SYT10, ELMO1, CSF2, KCNIP4, EXPH5, CCNK, PIK3CA, TRIM27, TP53BP1, ATP6V1B1, KRT20, SLC22A3, OR2A14, CDT1, CHMP2B, LGMN, NCOA1, NISCH, TNKS, SLC6A13, VPS4A, MDK, WDR41, OBSL1, IL1R2, H1-3, TFCP2L1, IL10, PTPRJ, CACNA1I, XKR7, SNX18, GABRA3, DLG1, PRKX, SNRPD3, CTNS, PRKCD, PAN3, DNMT3L, EPHB3, DVL1, SDCBP, ENG, HOXA9, GPR108, TSPYL2, CELA1, ELOVL5, ZBTB5, ELOVL3, PLPPR3, LRP6, MTM1, CRMP1, TREX2, IFNA6, KLHL13, CCL11, TENT4B, CLCA2, SRSF10, SLC29A2, HIF1A, TTC23L, CD55, GJD4, PODXL, MRC1, CDH13, MPG, HTR1A, SHISA6, GPR137, CXCL10, GLI3, FGFR1, HOMER2, FGFR2, PTPN22, CPT1A, RAN, IMPDH1, RAB29, ECT2, KCNQ1, GALNT6, POLR2G, KLRD1, NOLC1, GRM7, SMARCA2, EYA1, EPHA2, CHSY1, MECP2, CLN3, PAK3, SELE, SOCS3, TRIM6, PDCD5, DBNDD2, NOTCH3, LYVE1, CTSD, GDE1, KSR1, CCP110, FMOD, CXCL8, DRD3, HCRTR2, MTOR, MEF2A, DLEC1, STX7, INHBB, GNA12, SERPINA1, PLAAT2, MAEL, LRRC17, EIF4ENIF1, PUM2, STAT5B, SMARCE1, CAMLG, MON1B, TNNT1, ESPL1, ZFAND2A, PKIG, ITGA8, NFATC3, JUNB, PLA2G2A, NLRP1, CNOT7, IRF4, CTNND1, RELB, NRP1, PTPRN, CLRN1, PRKACA, KIAA0319, CYRIB, TNRC6A, GPX1, ZFP42, DLL1, CNGA4, OR4A15, RAPGEF3, CYP3A5, KNDC1, PSMD10, ROCK2, CYBA, LIN28B, LAPTM4A, PABPC4, N4BP1, PLEC, FERMT1, GGCT, DAPL1, IGF2, BOK, FARP1, STRADB, MED19, GRIN2C, OTOP1, SLC35A2, CSTB, RNF14, COL4A2, HINT1, WNT2, IER5, TBX2, EPHB2, DRD4, H2AC21, MCRS1, VPS11, KLRK1, C1GALT1C1, SIPA1, CCAR2, KDR, ESF1, RUVBL2, PDGFRB, CHMP6, SART1, PTEN, IGLL5, TCF3, STK26, SLC17A5, SESN2, FEZF1, FZD4, CLVS2, NCSTN, SHH, LYPLA2, VTN, HYAL1, MARK4, SRD5A1, PCDHGC5, KCNH4, MAP6, FTMT, SLITRK3, RCOR1, HTR6, PRNP, MAP1S, PPP1R35, ELANE, CDC25B, SRP19, PLA2G10, SMAD2, HPGDS, CEP63, PPAN, DHX36, TCIRG1, CITED2, STXBP5L, DFFA, GRIK2, DDR2, LEPR, SLC6A4, SIRT7, FOXP4, RICTOR, MAPK8, CMA1, SMO, LIMCH1, EIF2AK2, MET, SESTD1, PDE4B, SHLD3, MAPRE2, ESRRG, LNPK, RB1, SLF2, GPER1, SCAMP1, KLRC2, MIDN, MRPL36, EPHA7, DIS3L2, DHX40, WASF1, INAVA, LILRB2, GNE, MBL2, CTSS, CHST6, LAMP2, UNC13A, PRKCG, H2AZ1, H1-2, FZD7, STOX1, LARGE1, GABBR1, TPM2, GIGYF2, PDPK1, GPR68, RASAL1, GSK3B, SQSTM1, S1PR3, STX4, GALNT3, UBB, FAN1, ENTPD7, RAF1, XAB2, DRG1, EIF4H, RGS14, CCNB3, RTN4R, EFR3B, KDM2B, LTAP1, MEFV, MAP10, CDC14B, CST11, EGFL8, GRHL2, JAK2, DDX6, DSG2, TFAP4, CFL1, DHX58, UGT2B15, MEF2C, BAX, MGAT1, STUB1, UQCRB, CLDN3, PMM2, HERPUD2, E2F3, CFAP69, SMARCA5, VIL1, UGCG, RAP2C, CDKL3, SERPINE2, TNFAIP6, CENPM, PBX1, TBXAS1, MAPKBP1, CDK6, CACNA2D3, OPN5, BRIP1, CCN1, IFT122, FERMT2, GJC2, RCC1, PRKD2, SKIC8, CLTCL1, EIF4G1, TRAF3, ECM1, GOLGA3, ZFP36L1, NONO, CDC37, USP9X, PTN, GABPA, NALF2, NOTCH1, METTL5, FATE1, KIF25, VEGFC, CHD3, HOOK3, URB1, TBX5, RANGAP1, NDUFB6, SRD5A3, HECW1, KDM3B, CNOT9, SLMAP, SMAD3, LYN, PRAME, CD9, TGFBR1, P2RY12, SPON2, MTMR6, HEG1, PYCR2, TNF, CD86, HELZ2, ITGA5, TLR4, TGFB3, MCHR1, SCARB1, VTI1B, VAV3, CEP170, SIRT1, KIF13A, TGFB1, KITLG, PTTG1IP, CYFIP2, PLOD3, CD320, IKZF4, MSX1, CLN5, NOS3, PDSS2, RASA3, P2RX1, MFN1, TRPM1, PDHX, CEP112, NDFIP1, PHB2, DUSP22, HSP90B1, TRPM5, RCHY1, POFUT3, MED1, DRD2, RHOB, GCN1, MAD2L2, RUVBL1, FGF8, SYCE1L, CETP, TMIGD3, PTPN11, GOLGA8Q, CDC14C, RBM46, EID3, KANK2, RIGI, SORL1, HEY1, OR4S1, LSM3, WNT9B, MESD, VCP, FGF10, FANCM, IL23A, PGP, PCDH12, MICU2, CSRP1, PPME1, GCKR, VPS4B, SACK1H, SUFU, GMFB, TOMM22, NUMB, SLC30A4, CAMK1D, PROS1, SNX6, EGFR, NPM2, HNRNPH1, CCNL1, STMN1, VPS13C, DBN1, NPRL3, SLC20A1, CD63
